Paper: PMC12594569
Source: Rummagene, which extracts columns of genes from supplementary tables. Genes are given as human symbols even where the study used another organism, and not in the table's order.

Column: ijbsv21p6179.nxml-Table_3-Protein_interaction
Genes (22): AIFM1, AMN1, APC, ARNT, CEP170, EGFR, FLRT3, INSIG1, KDM8, MAP2K1, MAP2K6, MAPK1, MET, MYH9, PARP1, SET, SHPRH, SMO, STAT3, TMED10, USP28, YAP1
